Source: Rummagene, which extracts columns of genes from supplementary tables. Genes are given as human symbols even where the study used another organism, and not in the table's order.

Genes (25): ASIC2, CNTN4, CNTNAP2, CPNE4, CTNNA3, DLG2, ELMO1, GPC6, GRM7, LRP1B, MAGI2, NELL1, NPAS3, NRXN1, NRXN3, NTM, PCDH9, PDE4D, PTPRD, RBFOX1, ROBO2, RORA, RYR3, SGCZ, SYNE1
Column: 12864_2015_1515_MOESM2_ESM.docx-0-Gene; 12864_2015_Article_1515.nxml--Unnamed_0
Caption: The identified pathways with pids of “1461”, “2247”, “2268”, “1551”, “22**3**  Significant genes from common gene sets associated with different diabetes traitsNRXN1LRP1BCNTN4GRM7ROBO2CPNE4PDE4DSYNE1ELMO1MAGI2CNTNAP2SGCZPTPRDCTNNA3NELL1DLG2NTMPCDH9GPC6NPAS3NRXN3RYR3RORARBFOX1ASIC2

Paper: PMC4415316
